Paper: PMC10668343
Source: Rummagene, which extracts columns of genes from supplementary tables. Genes are given as human symbols even where the study used another organism, and not in the table's order.

Column: 12885_2023_11579_MOESM8_ESM.xls-geneCoef-Supplementary_Table_7_Results_of_LASSO_Cox_regression_analysis
Caption: Additional file 8. Supplementary Table 7:?Results of LASSO Cox regression analysis
Genes (8): COL1A1, CYP24A1, GOLM1, IL7R, LGR4, MS4A7, PPARG, SFTPB

Column: 12885_2023_11579_MOESM14_ESM.xls-TISgene-Supplementary_Table_13_TISgene
Caption: Additional file 14. Supplementary Table 13: TISgene
Genes (18): CCL5, CD2, CD3D, CD3E, CIITA, CXCL10, CXCL13, CXCR6, GZMB, GZMK, HLA-DRA, HLA-E, IDO1, IL2RG, LAG3, NKG7, STAT1, TAGAP

Column: 12885_2023_11579_MOESM3_ESM.xls-05_monocleDiff_union-Supplementary_Table_2_Differentially_expressed_genes_of_all_immune_cells
Caption: cancer tissues, and 18 genes were expressed highly in normal tissues (Fig. 4A, Figure **S3**)  Additional file 3. Supplementary Table 2. Differentially expressed genes of all immune cells
Genes (862): AAK1, ABCA1, ABCC3, ABCG1, ABLIM1, ABR, ABTB3, ACAP1, ACER3, ACSL1, ACSL4, ADAM19, ADAM28, ADAP2, ADD3, ADPGK, AFF3, AGAP1, AGBL4, AHI1, AIM2, AKNA, AKR1C1, AKR1C2, AKR1C3, AKT3, ALCAM, ALOX5, ALPK1, AMPD3, ANK3, ANKRD12, ANKRD44, ANO3, AOAH, AOPEP, APBB1IP, APBB2, APOE, ARAP2, ARHGAP10, ARHGAP15, ARHGAP18, ARHGAP22, ARHGAP24, ARHGAP25, ARHGAP26, ARHGAP31, ARHGAP32, ARHGAP42, ARHGEF1, ARHGEF28, ARHGEF38, ARRB2, ARSB, ASAP1, ASPH, ATF7IP, ATG7, ATM, ATOSA, ATP11A, ATP1B1, ATP2A3, ATP2B1, ATP2C1, ATP6V1B2, ATP8A1, ATP8B4, AXL, B2M, B4GALNT3, BANK1, BBOX1, BCAS1, BCAT1, BCL11A, BCL11B, BCL2, BICD1, BICDL1, BLK, BLNK, BMP2K, BMP6, BTG2, BTN3A1, CA8, CACNA1C, CADPS2, CALD1, CAMK1D, CAMK4, CAPN8, CARD11, CASK, CASP10, CATSPERB, CBFA2T3, CBLB, CBR3, CCDC102B, CCDC170, CCDC198, CCDC88A, CCDC88C, CCM2, CCND3, CCSER2, CD163, CD2, CD247, CD36, CD38, CD4, CD44, CD53, CD58, CD6, CD74, CD83, CD84, CD86, CD96, CDC14A, CDC42BPA, CDC42SE2, CDK14, CEBPD, CELF2, CEMIP, CEP128, CEP170, CEP85L, CERS6, CFAP54, CHODL, CHST11, CHST15, CIITA, CLDN10, CLEC2D, CLEC7A, CLIC4, CMKLR1, CMTM8, CNOT6L, CNTLN, CNTRL, COL1A1, COL1A2, COL3A1, COLEC12, CORO1C, COTL1, CPEB4, CPED1, CPM, CPS1, CPVL, CREB3L2, CREB5, CSF1R, CSF2RA, CTBP2, CTSB, CTSC, CTSD, CTSL, CTSS, CTSZ, CYBB, CYFIP2, CYLD, CYP24A1, CYP27A1, CYRIA, CYTH1, CYTH4, CYTIP, DAB2, DAPK1, DCC, DDAH1, DDHD1, DDX60L, DENND1A, DENND2B, DENND3, DENND4A, DENND5B, DIP2C, DIPK1A, DLEU7, DLG2, DLGAP1, DMXL2, DNAAF9, DNAH14, DNAH5, DOCK1, DOCK10, DOCK11, DOCK2, DOCK4, DOCK5, DOCK8, DPYD, DRC8, DST, DUSP16, DYNC1I1, EAF2, EBF1, EDEM1, EFNA5, EGFR, EHF, EIF2AK3, ELF3, ELL2, ELMO1, EMB, EMILIN2, EML4, ENAH, EPB41, EPB41L2, EPB41L3, EPSTI1, ERRFI1, ESR1, ETS1, ETV6, EVL, EXT1, EYS, F3, FAAH2, FAM20C, FARP1, FBH1, FBXW7, FCGR2A, FCGR2C, FCHO2, FCHSD2, FCRL1, FCRL5, FGD3, FGD4, FGD6, FGF12, FGL1, FGR, FHAD1, FHIT, FILIP1, FKBP15, FKBP5, FLI1, FLVCR2, FMN1, FMNL2, FMNL3, FN1, FNBP1, FNBP1L, FNDC3A, FNDC3B, FNIP2, FOXO1, FOXO3, FPR3, FRMD4A, FRMD4B, FUT8, FYB1, FYN, GAB1, GAB2, GAB3, GALNTL6, GAS2L3, GAS7, GCLC, GK, GLCCI1, GLIS3, GLUL, GMDS, GNA13, GNA14, GNAQ, GNB4, GNG2, GNG7, GNGT1, GOLGA8A, GOLM1, GPNMB, GPR137B, GPR39, GPRIN3, GRAMD1B, GRAP2, GRB2, GRHL2, GRIA4, GRIK2, GRK3, GRN, GSAP, GSN, GULP1, HAVCR2, HCK, HDAC9, HERC1, HERPUD1, HGD, HIF1A, HLA-A, HLA-B, HLA-C, HLA-DMB, HLA-DPA1, HLA-DPB1, HLA-DQA1, HLA-DQB1, HLA-DRA, HLA-DRB1, HLA-E, HSH2D, ICA1, ID1, IGF1R, IGLL5, IKZF1, IKZF3, IL10RA, IL18, IL7R, INPP4B, INPP5D, INSR, IQGAP2, IRAG2, IRAK3, IRF4, ITGA4, ITGA6, ITGAL, ITGAM, ITGAX, ITGB2, ITK, ITPKB, ITPR1, ITPR2, JAK1, JAK2, JAZF1, KANSL1L, KAT2B, KAZN, KCNAB2, KCNMA1, KCNN3, KCNQ3, KCNQ5, KIAA1217, KIF13A, KIF26B, KLF12, KLHL6, KNTC1, KYNU, L3MBTL4, LAIR1, LAPTM5, LARGE1, LAX1, LCK, LCN2, LCP1, LCP2, LDLRAD4, LGMN, LGR4, LHFPL2, LIMCH1, LIMS1, LITAF, LPAR1, LPCAT2, LRMDA, LRRK1, LRRK2, LSAMP, LYN, LYZ, MACROD2, MACROH2A1, MAGI1, MAGI3, MAML3, MAN1A1, MANBA, MAOA, MAP2, MAP3K1, MAP7, MARCHF1, MAST4, MB21D2, MBNL1, MBP, MCTP1, MCTP2, MCUB, MDFIC, ME1, MECOM, MEF2A, MEF2C, MEIS2, MERTK, MFSD1, MGAT1, MGAT4A, MGST1, MICAL3, MID1, MIPOL1, MITF, MLLT3, MOB3B, MRC1, MS4A1, MS4A6A, MS4A7, MSI2, MSR1, MT-ATP6, MT-CO1, MT-CO2, MT-CO3, MT-CYB, MT-ND1, MT-ND2, MT-ND3, MT-ND4, MT-ND5, MTUS1, MYCBP2, MYO1D, MYO1E, MYO1F, MYO5A, MYO6, MYO9B, MYOF, MZB1, NAA30, NAALADL2, NAMPT, NCALD, NCEH1, NCF2, NCK2, NCKAP1, NCKAP1L, NCOA3, NEBL, NEDD4L, NEDD9, NELL1, NELL2, NFATC2, NFATC3, NFIB, NGLY1, NIBAN1, NIN, NKAIN2, NLRC5, NLRP1, NPC1, NPL, NR1H3, NR3C1, NRP1, NRP2, NUP210, OGT, OPHN1, OSBPL10, OSBPL1A, OSBPL3, OXNAD1, P2RX7, P2RY8, PAG1, PALD1, PALLD, PARD3, PARD3B, PARP12, PARP14, PARP8, PARVG, PATJ, PAWR, PAX5, PBX1, PBX3, PCED1B, PCNX1, PCNX2, PDCD4, PDE10A, PDE3B, PDE4B, PDE4D, PDE7A, PDE7B, PDGFC, PDK1, PDZD8, PECAM1, PHACTR1, PHACTR2, PHTF2, PIAS1, PICALM, PIK3AP1, PIK3CD, PIK3R5, PIP4K2A, PIP5K1B, PIR, PITPNC1, PLA2G4A, PLA2G7, PLAU, PLAUR, PLCB1, PLCG2, PLCH1, PLCL1, PLCL2, PLD5, PLEK, PLEKHA2, PLEKHA6, PLEKHA7, PLXDC2, PLXNC1, POU2AF1, POU2F2, POU6F2, PPARD, PPARG, PPFIBP1, PPM1K, PPP1R13B, PPP1R16B, PPP1R9A, PPP2R2B, PPP2R5C, PPP3CC, PRDM1, PREX1, PRICKLE2, PRKAG2, PRKCA, PRKCB, PRKCH, PRKCQ, PRKD1, PRKG1, PRKX, PSAP, PSD3, PTCHD1, PTGR1, PTK2, PTK2B, PTPN1, PTPN14, PTPN22, PTPRC, PTPRG, PTPRJ, PTPRK, PTPRM, PYHIN1, QKI, RAB20, RAB30, RAB31, RAB8B, RABGAP1L, RAI14, RALA, RALGPS2, RANBP17, RAP1A, RAPGEF1, RAPGEF5, RASA2, RASA3, RASAL2, RASD1, RASGEF1B, RASGRP1, RASGRP3, RASSF4, RBFOX2, RBM47, RBM6, RBPJ, RBPMS, RCSD1, RESF1, RFTN1, RGS1, RHBDD1, RHBDF2, RHOBTB3, RHOH, RIN2, RIPOR1, RIPOR2, RNF13, RNF130, RNF144B, RNF145, RNF149, RNF213, RORA, RTN1, S100A9, SAMD12, SAMD3, SAMD4A, SAMD9L, SAMHD1, SAMSN1, SARAF, SAT1, SBF2, SCARB1, SCML4, SDCBP, SDK1, SEC14L1, SEC24A, SEL1L, SEL1L3, SEMA4D, SENP7, SEPTIN6, SESTD1, SETBP1, SETX, SFI1, SFMBT2, SFTPB, SGK1, SGPP2, SH2B3, SH3BGRL, SH3D19, SH3KBP1, SH3PXD2B, SHANK2, SHTN1, SIDT1, SIK3, SIPA1L1, SIRPA, SKAP1, SLA, SLAMF7, SLC11A1, SLC15A2, SLC16A10, SLC16A14, SLC1A3, SLC22A15, SLC2A3, SLC2A9, SLC36A1, SLC38A1, SLC38A4, SLC38A6, SLC39A11, SLC44A5, SLC4A7, SLC7A11, SLC7A2, SLC7A7, SLC8A1, SLC9A7, SLC9A9, SLCO2B1, SLFN12L, SMAP2, SMARCA2, SMCHD1, SNED1, SNX29, SORBS2, SORL1, SOX5, SP100, SP140, SPAG16, SPATS2, SPECC1, SPI1, SPINK5, SPIRE1, SPOCK2, SPP1, SPRED1, SQSTM1, SRGN, SSPN, ST18, ST3GAL1, ST3GAL6, ST6GAL1, ST8SIA1, ST8SIA4, STAB1, STARD13, STAT1, STAT4, STAT5B, STIM1, STK10, STK17A, STK17B, STK3, STK32A, STK33, STK4, STRBP, STX7, SUSD6, SVIL, SYK, SYNE2, SYT1, SYTL3, TACC2, TAF4B, TANC1, TANC2, TBC1D22A, TBC1D9, TBXAS1, TC2N, TCF4, TCF7L2, TCIM, TEAD1, TENT5C, TET3, TFEC, TFPI, TFRC, TGFBI, THEMIS, THRB, TIAM1, TLR2, TMC5, TMC8, TMEM131L, TMEM156, TMEM163, TMEM51, TNFAIP2, TNFAIP8, TNFRSF1B, TNFSF13B, TNIK, TNRC6B, TNRC6C, TNS3, TOP6BL, TOX, TP53INP1, TPD52, TPRG1, TPST1, TRAF3, TRAF3IP3, TRAM2, TRANK1, TRERF1, TRIO, TRPM2, TRPS1, TSHZ2, TSPAN14, TSPAN5, TSPAN8, TTC28, TTC39C, TTC7B, TTN, TTYH3, TXNDC11, TYMP, TYROBP, UBE2E2, UBE2J1, UGDH, UGGT2, UNC13B, USP48, USP6NL, UTRN, VAC14, VASH1, VAV1, VAV3, VCAN, VMP1, VOPP1, VPS8, WDFY3, WDFY4, WFDC2, WIPF1, WNT5B, WWOX, XAF1, XBP1, XKR6, XRN1, YAP1, ZBP1, ZC3HAV1, ZDHHC14, ZEB1, ZEB2, ZFHX3, ZFPM2, ZFYVE28, ZHX2, ZNF331, ZNF438, ZNF710, ZNF804A, ZNF831, ZSWIM6

Column: 12885_2023_11579_MOESM7_ESM.xls-uniCox-Supplementary_Table_6_Results_of_univariate_cox_regression_analysis_on_survival_related_LICMGs
Caption: Additional file 7. Supplementary Table 6: Results of univariate cox regression analysis on survival related LICMGs
Genes (13): AFF3, COL1A1, CYP24A1, GOLM1, HLA-DQA1, HLA-DRB1, IL7R, LGR4, MS4A7, PECAM1, PHACTR1, PPARG, SFTPB

Column: 12885_2023_11579_MOESM2_ESM.xls-04_cellMarkers-Unnamed_6
Caption: were stably classified into two clusters with distinct expression patterns (Fig. 3C, D, Figure **S2**)  Additional file 2. Supplementary Table 1. Differentially expressed genes of all type of cells
Genes (1495): A2M, AAK1, ABCA1, ABCA6, ABCA9, ABCB1, ABCC3, ABCG1, ABI3BP, ABLIM1, ABR, ABTB3, ACAP1, ACE, ACER3, ACSL1, ACSL4, ACSS3, ACTA2, ACTB, ACTG1, ACTN1, ADAM12, ADAM19, ADAM28, ADAMTS1, ADAMTS12, ADAMTS16, ADAMTS2, ADAMTS5, ADAMTS6, ADAMTS9, ADAMTSL2, ADAP2, ADD3, ADGRF5, ADGRL2, ADGRL4, ADPGK, AEBP1, AFAP1, AFAP1L1, AFF3, AGAP1, AGBL4, AHI1, AIM2, AKNA, AKR1C1, AKR1C2, AKR1C3, AKT3, ALCAM, ALDH2, ALOX5, ALPK1, AMPD3, ANGPT1, ANGPT2, ANK2, ANK3, ANKRD12, ANKRD44, ANKUB1, ANO2, ANO3, ANTXR1, ANXA5, AOAH, AOPEP, APBB1IP, APBB2, APOE, APP, AQP1, AQP3, ARAP2, ARGLU1, ARHGAP10, ARHGAP15, ARHGAP18, ARHGAP22, ARHGAP24, ARHGAP25, ARHGAP26, ARHGAP29, ARHGAP31, ARHGAP32, ARHGAP42, ARHGAP6, ARHGEF1, ARHGEF28, ARHGEF3, ARHGEF38, ARL15, ARRB1, ARRB2, ARSB, ASAP1, ASAP2, ASPH, ASPN, ATF7IP, ATG7, ATM, ATOSA, ATP11A, ATP1B1, ATP2A3, ATP2B1, ATP2C1, ATP5F1E, ATP6V1B2, ATP8A1, ATP8B4, AUTS2, AXL, B2M, B4GALNT3, BACH2, BANK1, BBOX1, BCAS1, BCAT1, BCL11A, BCL11B, BCL2, BGN, BICC1, BICD1, BICDL1, BLK, BLNK, BMP2K, BMP5, BMP6, BMPR2, BNC2, BTBD9, BTG2, BTN3A1, C1R, C1S, CA8, CACNA1C, CACNA1D, CACNA2D1, CACNB2, CADM1, CADPS2, CALCRL, CALD1, CALR, CAMK1D, CAMK4, CAPN8, CAPZB, CARD11, CASK, CASP10, CATSPERB, CBFA2T3, CBLB, CBR3, CC2D2B, CCDC102B, CCDC170, CCDC198, CCDC80, CCDC88A, CCDC88C, CCM2, CCN1, CCN2, CCN4, CCND3, CCSER1, CCSER2, CD163, CD2, CD247, CD34, CD36, CD38, CD4, CD44, CD53, CD58, CD59, CD6, CD63, CD74, CD81, CD83, CD84, CD86, CD93, CD96, CD99, CDC14A, CDC42BPA, CDC42SE2, CDH11, CDH13, CDH5, CDK14, CDK17, CDK6, CEBPD, CELF2, CEMIP, CEMIP2, CEP128, CEP170, CEP85L, CERS6, CFAP54, CFH, CHN1, CHODL, CHST11, CHST15, CHSY3, CIITA, CILP2, CKAP4, CLDN10, CLDN5, CLEC11A, CLEC14A, CLEC2D, CLEC7A, CLIC4, CLMP, CMKLR1, CMTM8, CNN3, CNOT6L, CNTLN, CNTN1, CNTRL, COL10A1, COL11A1, COL12A1, COL14A1, COL15A1, COL16A1, COL18A1, COL1A1, COL1A2, COL24A1, COL27A1, COL3A1, COL4A1, COL4A2, COL5A1, COL5A2, COL6A1, COL6A2, COL6A3, COL8A1, COLEC12, COMP, CORO1C, COTL1, CP, CPEB4, CPED1, CPM, CPNE5, CPNE8, CPS1, CPVL, CPXM2, CRACD, CREB3L2, CREB5, CRIM1, CSF1R, CSF2RA, CSGALNACT1, CSMD2, CSRNP3, CST3, CTBP2, CTHRC1, CTNNAL1, CTNNB1, CTSB, CTSC, CTSD, CTSK, CTSL, CTSS, CTSZ, CYBB, CYFIP2, CYLD, CYP19A1, CYP1B1, CYP24A1, CYP27A1, CYP7B1, CYRIA, CYRIB, CYTH1, CYTH3, CYTH4, CYTIP, CYYR1, DAB2, DACH1, DAPK1, DCC, DCLK1, DCLK2, DCN, DDAH1, DDHD1, DDR2, DDX60L, DENND1A, DENND2B, DENND3, DENND4A, DENND5B, DGKH, DIAPH2, DIP2C, DIPK1A, DIPK2B, DKK3, DLC1, DLEU7, DLG2, DLGAP1, DLL4, DMD, DMXL2, DNAAF9, DNAH14, DNAH5, DNM3, DOCK1, DOCK10, DOCK11, DOCK2, DOCK4, DOCK5, DOCK6, DOCK8, DOCK9, DOK6, DPYD, DPYSL3, DRC8, DST, DTNB, DUSP16, DYNC1I1, DYNLL1, DYSF, EAF2, EBF1, ECM2, EDEM1, EDIL3, EEF1A1, EEF1B2, EEF2, EFEMP1, EFNA5, EFNB2, EGFL7, EGFR, EGLN3, EGR1, EHF, EIF2AK3, ELF3, ELK3, ELL2, ELMO1, ELN, EMB, EMCN, EMILIN1, EMILIN2, EML4, EMP1, ENAH, ENC1, ENG, ENO4, ENOX1, ENPP2, ENTPD1, EPAS1, EPB41, EPB41L2, EPB41L3, EPB41L4A, EPHA3, EPSTI1, ERC2, ERG, ERRFI1, ESAM, ESM1, ESR1, ETS1, ETS2, ETV1, ETV6, EVL, EXOC3L2, EXOC6, EXT1, EYA2, EYS, F3, FAAH2, FAM171A1, FAM20C, FAM227B, FAP, FAR2, FARP1, FAT1, FAT3, FAT4, FAU, FBH1, FBLN1, FBN1, FBXL7, FBXO32, FBXW7, FCGR2A, FCGR2C, FCHO2, FCHSD2, FCRL1, FCRL5, FGD3, FGD4, FGD5, FGD6, FGF12, FGF7, FGFR1, FGFR2, FGL1, FGR, FHAD1, FHIP1A, FHIT, FHOD3, FILIP1, FKBP10, FKBP15, FKBP5, FLI1, FLNA, FLRT2, FLT1, FLT4, FLVCR2, FMN1, FMNL2, FMNL3, FMO2, FMO5, FN1, FNBP1, FNBP1L, FNDC1, FNDC3A, FNDC3B, FNIP2, FOSL2, FOXO1, FOXO3, FPR3, FRMD4A, FRMD4B, FRMD6, FSTL1, FTH1, FTL, FURIN, FUT8, FYB1, FYN, FZD4, GAB1, GAB2, GAB3, GALNT17, GALNT18, GALNTL6, GAPDH, GARRE1, GAS2L3, GAS7, GBP1, GCLC, GCNT2, GFOD1, GFPT2, GJA1, GJA5, GK, GLCCI1, GLI2, GLI3, GLIS3, GLS, GLUL, GMDS, GNA13, GNA14, GNAQ, GNB4, GNG2, GNG7, GNGT1, GOLGA8A, GOLM1, GPC6, GPNMB, GPR137B, GPR39, GPRIN3, GRAMD1B, GRAP2, GRB10, GRB2, GREM1, GRHL2, GRIA4, GRIK2, GRK3, GRK5, GRN, GSAP, GSE1, GSN, GSTP1, GUCY1A1, GUCY1A2, GULP1, GXYLT2, HAVCR2, HCK, HDAC9, HECW1, HECW2, HEG1, HERC1, HERPUD1, HGD, HIF1A, HLA-A, HLA-B, HLA-C, HLA-DMB, HLA-DPA1, HLA-DPB1, HLA-DQA1, HLA-DQB1, HLA-DRA, HLA-DRB1, HLA-E, HMCN1, HS3ST3A1, HSH2D, HSPG2, HTRA1, HYAL2, ICA1, ID1, ID3, IFI27, IFITM2, IFITM3, IGF1R, IGFBP3, IGFBP4, IGFBP5, IGFBP7, IGLL5, IGSF1, IKZF1, IKZF3, IL10RA, IL18, IL1R1, IL1RAPL2, IL33, IL6R, IL7R, INHBA, INPP4B, INPP5D, INSR, IQGAP2, IRAG2, IRAK3, IRF4, ISLR, ISM1, ITGA1, ITGA11, ITGA4, ITGA5, ITGA6, ITGA8, ITGAL, ITGAM, ITGAX, ITGB1, ITGB2, ITGB5, ITGBL1, ITK, ITM2B, ITPKB, ITPR1, ITPR2, IVNS1ABP, JAG1, JAK1, JAK2, JAM2, JAZF1, JUN, KALRN, KANSL1L, KAT2B, KAZN, KCNAB2, KCND2, KCNK1, KCNMA1, KCNN3, KCNQ3, KCNQ5, KDELR2, KDR, KIAA1217, KIAA1755, KIF13A, KIF26B, KIRREL1, KLF12, KLHL6, KNTC1, KYNU, L3MBTL4, LAIR1, LAMA2, LAMA4, LAMB1, LAPTM4A, LAPTM5, LARGE1, LAX1, LBH, LCK, LCN2, LCP1, LCP2, LDB2, LDLRAD4, LEF1, LGALS1, LGALS3BP, LGMN, LGR4, LHFPL2, LHFPL6, LIMCH1, LIMK2, LIMS1, LITAF, LMCD1, LPAR1, LPCAT2, LPIN2, LPP, LRIG3, LRMDA, LRP1, LRP1B, LRRC15, LRRK1, LRRK2, LSAMP, LTBP1, LTBP2, LUM, LUZP1, LYN, LYZ, MACC1, MACF1, MACROD2, MACROH2A1, MAGI1, MAGI2, MAGI3, MAML2, MAML3, MAN1A1, MANBA, MAOA, MAP2, MAP3K1, MAP3K5, MAP4K4, MAP7, MAPK10, MARCHF1, MARCHF3, MARCKS, MARK4, MAST4, MB21D2, MBNL1, MBP, MCAM, MCC, MCTP1, MCTP2, MCUB, MDFIC, MDK, ME1, MECOM, MEF2A, MEF2C, MEIS1, MEIS2, MERTK, MFSD1, MGAT1, MGAT4A, MGP, MGST1, MICAL2, MICAL3, MID1, MIPOL1, MITF, MLLT3, MMP14, MMP2, MMRN2, MOB3B, MOXD1, MPDZ, MPPED2, MRC1, MRC2, MS4A1, MS4A6A, MS4A7, MSI2, MSR1, MSRB3, MT-ATP6, MT-CO1, MT-CO2, MT-CO3, MT-CYB, MT-ND1, MT-ND2, MT-ND3, MT-ND4, MT-ND5, MTSS1, MTUS1, MXRA5, MXRA8, MYCBP2, MYH10, MYL6, MYL9, MYLK, MYO16, MYO1D, MYO1E, MYO1F, MYO5A, MYO6, MYO9B, MYOF, MZB1, NAA30, NAALADL2, NACA, NALCN, NALF1, NAMPT, NAV1, NAV3, NBL1, NCALD, NCAM2, NCEH1, NCF2, NCK2, NCKAP1, NCKAP1L, NCOA3, NDST1, NEBL, NEDD4, NEDD4L, NEDD9, NEGR1, NELL1, NELL2, NETO1, NFATC2, NFATC3, NFIA, NFIB, NGLY1, NHS, NHSL2, NIBAN1, NID1, NIN, NKAIN2, NLRC5, NLRP1, NNMT, NOSTRIN, NOTCH4, NOX4, NPAS3, NPC1, NPL, NR1H3, NR3C1, NR5A2, NRP1, NRP2, NRXN3, NTM, NUAK1, NUP210, NXN, ODC1, OGN, OGT, OMD, OPHN1, OSBPL10, OSBPL1A, OSBPL3, OXNAD1, P2RX7, P2RY8, P4HB, PAG1, PALD1, PALLD, PALM2AKAP2, PALMD, PARD3, PARD3B, PARP12, PARP14, PARP8, PARVG, PATJ, PAWR, PAX5, PBX1, PBX3, PCDH17, PCDH7, PCED1B, PCNX1, PCNX2, PCOLCE, PCSK5, PDCD4, PDE10A, PDE1A, PDE3A, PDE3B, PDE4B, PDE4D, PDE7A, PDE7B, PDGFB, PDGFC, PDGFD, PDGFRB, PDK1, PDLIM1, PDLIM3, PDLIM7, PDZD2, PDZD8, PDZRN3, PDZRN4, PEAK1, PECAM1, PELI2, PHACTR1, PHACTR2, PHLDB2, PHTF2, PIAS1, PICALM, PIEZO2, PIK3AP1, PIK3C2B, PIK3CD, PIK3R5, PIP4K2A, PIP5K1B, PIR, PITPNC1, PKHD1, PKNOX2, PKP4, PLA2G10, PLA2G4A, PLA2G7, PLA2R1, PLAU, PLAUR, PLCB1, PLCB4, PLCG2, PLCH1, PLCL1, PLCL2, PLD5, PLEK, PLEKHA2, PLEKHA6, PLEKHA7, PLEKHG1, PLEKHH2, PLK2, PLOD2, PLPP1, PLPP3, PLVAP, PLXDC2, PLXNA2, PLXNC1, PLXND1, PODXL, POSTN, POU2AF1, POU2F2, POU6F2, PPARD, PPARG, PPFIA2, PPFIBP1, PPIB, PPIC, PPM1K, PPP1R13B, PPP1R16B, PPP1R9A, PPP2R2B, PPP2R5C, PPP3CC, PRDM1, PRDM6, PREX1, PREX2, PRICKLE1, PRICKLE2, PRKAG2, PRKCA, PRKCB, PRKCH, PRKCQ, PRKD1, PRKG1, PRKX, PRR16, PRRX1, PRSS23, PSAP, PSD3, PTCHD1, PTGR1, PTK2, PTK2B, PTMA, PTPN1, PTPN14, PTPN22, PTPRB, PTPRC, PTPRD, PTPRE, PTPRG, PTPRJ, PTPRK, PTPRM, PYHIN1, QKI, RAB20, RAB30, RAB31, RAB8B, RABGAP1L, RACK1, RAI14, RALA, RALGAPA2, RALGPS2, RAMP2, RAMP3, RANBP17, RAP1A, RAPGEF1, RAPGEF2, RAPGEF4, RAPGEF5, RARRES2, RASA2, RASA3, RASAL2, RASD1, RASGEF1B, RASGRF2, RASGRP1, RASGRP3, RASSF4, RBFOX2, RBM47, RBM6, RBMS3, RBPJ, RBPMS, RCN3, RCSD1, RERG, RESF1, RFTN1, RFX3, RGCC, RGS1, RGS3, RHBDD1, RHBDF2, RHOBTB3, RHOH, RHOJ, RIN2, RIPOR1, RIPOR2, RNF13, RNF130, RNF144B, RNF145, RNF149, RNF180, RNF213, ROBO1, ROBO2, ROBO4, ROR1, ROR2, RORA, RPL10, RPL10A, RPL11, RPL12, RPL13, RPL13A, RPL14, RPL15, RPL18, RPL18A, RPL19, RPL21, RPL22, RPL23, RPL23A, RPL24, RPL26, RPL27, RPL27A, RPL28, RPL29, RPL3, RPL30, RPL32, RPL34, RPL35, RPL35A, RPL36, RPL37, RPL37A, RPL38, RPL39, RPL4, RPL41, RPL5, RPL6, RPL7, RPL7A, RPL8, RPL9, RPLP0, RPLP1, RPLP2, RPS11, RPS12, RPS13, RPS14, RPS15, RPS15A, RPS16, RPS18, RPS19, RPS2, RPS20, RPS21, RPS23, RPS24, RPS25, RPS26, RPS27, RPS27A, RPS28, RPS29, RPS3, RPS3A, RPS4X, RPS5, RPS6, RPS6KA2, RPS7, RPS8, RPS9, RPSA, RTN1, RUNX1, RUNX1T1, RUNX2, RYR2, S100A10, S100A11, S100A6, S100A9, S100P, SAMD12, SAMD3, SAMD4A, SAMD9L, SAMHD1, SAMSN1, SARAF, SASH1, SAT1, SBF2, SCARB1, SCML4, SCN7A, SDC2, SDCBP, SDK1, SEC14L1, SEC24A, SEL1L, SEL1L3, SEMA3F, SEMA4D, SEMA5A, SEMA6A, SENP7, SEPTIN11, SEPTIN6, SERF2, SERPINE1, SERPINF1, SERPING1, SERPINH1, SESTD1, SETBP1, SETX, SFI1, SFMBT2, SFRP2, SFRP4, SFTPB, SGCD, SGIP1, SGK1, SGPP2, SH2B3, SH2D3C, SH3BGRL, SH3D19, SH3KBP1, SH3PXD2B, SH3RF3, SHANK2, SHANK3, SHROOM4, SHTN1, SIDT1, SIK3, SIPA1L1, SIPA1L2, SIPA1L3, SIRPA, SKAP1, SLA, SLAMF7, SLC11A1, SLC15A2, SLC16A10, SLC16A14, SLC1A3, SLC22A15, SLC24A3, SLC2A3, SLC2A9, SLC36A1, SLC38A1, SLC38A4, SLC38A6, SLC39A11, SLC44A5, SLC45A4, SLC4A7, SLC7A11, SLC7A2, SLC7A7, SLC8A1, SLC9A7, SLC9A9, SLCO2A1, SLCO2B1, SLFN12L, SLIT2, SLIT3, SMAD1, SMAD6, SMAP2, SMARCA2, SMCHD1, SMOC2, SNED1, SNRK, SNTB1, SNX29, SORBS2, SORL1, SOX5, SP100, SP140, SPAG16, SPARC, SPARCL1, SPATS2, SPATS2L, SPECC1, SPI1, SPINK5, SPIRE1, SPOCK2, SPON1, SPP1, SPRED1, SPRY3, SPSB1, SPTBN1, SQSTM1, SRGN, SRP14, SSH1, SSH2, SSPN, SSR4, ST18, ST3GAL1, ST3GAL6, ST6GAL1, ST6GALNAC3, ST6GALNAC5, ST8SIA1, ST8SIA4, STAB1, STARD13, STAT1, STAT4, STAT5B, STC1, STIM1, STK10, STK17A, STK17B, STK3, STK32A, STK33, STK4, STOM, STOX2, STRBP, STX7, STXBP5, SUGCT, SULF1, SULF2, SUPT3H, SUSD6, SVEP1, SVIL, SYK, SYNDIG1, SYNE2, SYNPO, SYNPO2, SYT1, SYTL3, TACC2, TAF4B, TAGLN, TANC1, TANC2, TBC1D1, TBC1D22A, TBC1D5, TBC1D9, TBX5, TBXAS1, TC2N, TCF4, TCF7L2, TCIM, TEAD1, TEAD4, TEK, TENM3, TENM4, TENT5C, TET3, TFEC, TFPI, TFRC, TGFBI, TGFBR2, TGFBR3, THBS1, THBS2, THEMIS, THRB, THSD7A, THY1, TIAM1, TIE1, TIMP1, TIMP2, TIMP3, TIPE3, TLL1, TLN2, TLR2, TM4SF1, TMC5, TMC8, TMEM131L, TMEM156, TMEM163, TMEM255B, TMEM51, TMSB10, TMSB4X, TMTC1, TMTC2, TNFAIP2, TNFAIP8, TNFRSF19, TNFRSF1B, TNFSF13B, TNIK, TNRC6B, TNRC6C, TNS1, TNS3, TOP6BL, TOX, TP53INP1, TPD52, TPM1, TPM2, TPM4, TPRG1, TPST1, TPT1, TRAF3, TRAF3IP3, TRAM2, TRANK1, TRERF1, TRIO, TRPM2, TRPS1, TSHZ2, TSHZ3, TSPAN14, TSPAN18, TSPAN5, TSPAN8, TSPAN9, TTC28, TTC39C, TTC7B, TTN, TTYH3, TUSC3, TXNDC11, TYMP, TYROBP, UACA, UBA52, UBE2E2, UBE2J1, UGDH, UGGT2, UNC13B, UNC5B, UNC5C, USP48, USP6NL, UTRN, VAC14, VASH1, VAV1, VAV3, VCAM1, VCAN, VCL, VDR, VEGFA, VEGFC, VGLL3, VIM, VMP1, VOPP1, VPS8, VWF, WDFY3, WDFY4, WFDC2, WIPF1, WNT5B, WWC2, WWOX, WWTR1, XAF1, XBP1, XKR6, XPR1, XRN1, XYLT1, YAP1, ZBP1, ZBTB16, ZBTB46, ZC3HAV1, ZDHHC14, ZEB1, ZEB2, ZFHX3, ZFPM2, ZFYVE28, ZHX2, ZNF331, ZNF385D, ZNF423, ZNF438, ZNF521, ZNF710, ZNF804A, ZNF831, ZSWIM6
